Paper: PMC13727562
Gene lists read by software from the paper's tables and supplementary files (Rummagene). Names were converted to human gene symbols, whatever the organism studied; row order is not kept.

Column: v1.xml-TABLE_1-Participant_number
Genes (13): KRT1, KRT10, KRT14, KRT15, KRT16, KRT17, KRT18, KRT19, KRT3, KRT4, KRT5, KRT7, KRT9
